Paper: PMC11074912
Gene lists read by software from the paper's tables and supplementary files (Rummagene). Names were converted to human gene symbols, whatever the organism studied; row order is not kept.

Column: 5566739.f1.docx-0-Protein
Genes (7): C5AR1, IRF3, PTGS2, RELA, TLR4, TRPV1, TRPV4
